Paper: PMC8811753
Gene lists read by software from the paper's tables and supplementary files (Rummagene). Names were converted to human gene symbols, whatever the organism studied; row order is not kept.

Column: NIHMS1771087-supplement-3.xlsx-CpG_Assay_for_OxBS-Table_S2_Primers_and_assays_Related_to_Figure_4
Caption: were prepared, amplified and sequenced in triplicates. PCR and pyrosequencing primers are listed in **Table S2**
Genes (14): BMPR1A, BNIP3, GPR137B, GSTP1, KLF4, NCOR1, PTPRG, RAD51C, SOCS1, TTLL6, VHL, XRCC3, ZNF256, ZNF713

Column: NIHMS1771087-supplement-3.xlsx-Primer_sequence_for_OxBS-Table_S2_Primers_and_assays_Related_to_Figure_4
Caption: were prepared, amplified and sequenced in triplicates. PCR and pyrosequencing primers are listed in **Table S2**
Genes (6): BRCA1, FHIT, MLH1, MSH2, MSH6, NOTCH1

Column: NIHMS1771087-supplement-3.xlsx-Primer_sequence_for_MeDIP-Table_S2_Primers_and_assays_Related_to_Figure_4
Caption: were prepared, amplified and sequenced in triplicates. PCR and pyrosequencing primers are listed in **Table S2**
Genes (5): BNIP3, BRCA1, PTPRG, TTLL6, ZNF256
